Paper: PMC8554227
Gene lists read by software from the paper's tables and supplementary files (Rummagene). Names were converted to human gene symbols, whatever the organism studied; row order is not kept.

Column: fphys-12-724010.nxml--Unnamed_1
Caption: collectively referred to as “laminopathies,” this includes effects on aging, for example Hutchinson-Gilford progeria (**Table 1**)  Diseases associated with mutations in genes for lamin proteins and proteins associated with the LINC complexLMNALMNB1LMNB2EMDSYNE1SYNE2SYNE4ZMPSTE24LBR
Genes (9): EMD, LBR, LMNB2, LMNB1, SYNE2, LMNA, SYNE4, ZMPSTE24, SYNE1
